Paper: PMC8817753
Source: Rummagene, which extracts columns of genes from supplementary tables. Genes are given as human symbols even where the study used another organism, and not in the table's order.

Column: GHFBB-14-S51.nxml--display_name
Caption: centrality (CC), and stress, were determined for the nodes of the main connected component (**Table 1**)  The nodes of the main connected component and four centrality parameters are presentedTP53EGFRHRASMYCAKT1GAPDHKRASERBB2PTENVEGFACCND1CDH1CDKN2ACASP3EGFESR1JUNSTAT3ALBNOTCH1CTNNB1IL6INSCD44SRCANXA5MAPK3TNFMMP9IGF1BCL2L1ACTBMTORFGF2FN1MMP2PTGS2SNAI1CXCL8CDKN1ACXCR4SMAD4KDRCDH2CASP8HIF1AHIST2H3PS2CDK4EPCAMIGF1RMETSNAI2BRCA1IL2PECAM1SOX2ATMIL10MDM2MCL1CASP9CDK2CSF2CYCSMUC1PIK3CAZEB1HNF4APROM1IL1BMMP7CCNB1CTLA4CD274DNMT1FOXP3PPARGCDK1CDX2MLH1ALDH1A1AXIN1MSH2TNFRSF10BAXIN2TOP1APCLGR5TYMSCEACAM5DDX53MSH6PMS2CD4CD8A
Genes (95): INS JUN CDKN2A MDM2 DNMT1 TP53 CYCS SRC MET FGF2 TYMS BCL2L1 CDK2 MUC1 CXCL8 IL2 ERBB2 MLH1 AKT1 PIK3CA AXIN2 CXCR4 MSH6 CD274 CASP8 BRCA1 MMP7 MTOR FOXP3 CD4 KDR PTEN ANXA5 EGF AXIN1 HRAS HIF1A CD44 IL10 DDX53 PMS2 EPCAM MCL1 ATM CDK1 CCND1 PECAM1 CEACAM5 IL6 IL1B IGF1 CDKN1A TOP1 CCNB1 MMP2 MAPK3 PROM1 SNAI2 ALDH1A1 CDK4 LGR5 CDH1 H3-7 CASP9 SOX2 MMP9 ESR1 KRAS MYC CTNNB1 SNAI1 EGFR NOTCH1 CASP3 TNFRSF10B CD8A GAPDH ZEB1 CTLA4 MSH2 FN1 APC HNF4A PTGS2 TNF SMAD4 ACTB CDH2 VEGFA ALB STAT3 CDX2 IGF1R CSF2 PPARG
